Paper: PMC2222049
Gene lists read by software from the paper's tables and supplementary files (Rummagene). Names were converted to human gene symbols, whatever the organism studied; row order is not kept.

Column: 1750-1172-2-45.nxml--Abbreviation
Caption: [27], plakophilin-2 in 2004 [28], desmoglein-2 in 2006 [29] and desmocollin-2 also in 2006 [**3**]  Genes involved in ARVCJUPRYR2DSPPKP2TGFβ3DSG2DSC2
Genes (6): DSG2, DSP, RYR2, PKP2, JUP, DSC2
